Gene lists read by software from the paper's tables and supplementary files (Rummagene). Names were converted to human gene symbols, whatever the organism studied; row order is not kept.

Genes (5): BAG3, DNAJB1, HSP90AA1, HSPH1, SERPINH1
Column: biology-12-00416.nxml--Overexpressed_Genes
Caption: overexpressed gene, and we manually curated the direct or pairwise interactions for individual genes (**Table 3**)  Network analysis. GeneMANIA predicted co-expressed interactors of DEGs from the Human Heat Shock Proteins and Chaperones PCR Array and interactors specific to each cell typeHSPA1AHSPA1BHSPA6HSPA4LHSPA1LHSPA4BAG3DNAJA4DNAJB1HSPH1DNAJA1

Genes (11): BAG3, DNAJA1, DNAJA4, DNAJB1, HSPA1A, HSPA1B, HSPA1L, HSPA4, HSPA4L, HSPA6, HSPH1
Column: biology-12-00416.nxml--Gene

Paper: PMC10045125
